Gene lists read by software from the paper's tables and supplementary files (Rummagene). Names were converted to human gene symbols, whatever the organism studied; row order is not kept.

Genes (19): AGR2 CA12 CAPN9 CLGN GALNT7 GLI1 GP2 IL6 NOTCH1 SCGB2A2 SPDEF TGFB1 TGFB2 TGFB3 TNF TSPAN1 VEGFA VEGFB VEGFC
Column: 41523_2023_Article_505.nxml--Black
Caption: expression levels of differentially expressed genes and microbial biomarkers revealing some interesting patterns (Table **1**)  Spearman coefficients indicating correlation between gene expression and abundance of microbial biomarkersBacteriaXanthomonasCLGNTGFB3AmycolatopsisTSPAN1CAPN9SPDEFGALNT7GP2NOTCH1GLI1AminiphilusVEGFCClostridioidesTGFB2PseudomonasAGR2CA12TerrabacterIL6VEGFBTGFB1SuccinimonasCatellicoccusLeucobacterRhizobiumSCGB2A2TNFRhodococcusVEGFA

Paper: PMC9880005
